Paper: PMC9118730
Gene lists read by software from the paper's tables and supplementary files (Rummagene). Names were converted to human gene symbols, whatever the organism studied; row order is not kept.

Column: 12885_2022_Article_9636.nxml--Gene
Caption: blocked in 5% not-fat milk, the membranes were incubated with the primary antibodies (Table **2**)  Primary antibodies for western blot analysisKDM3Aβ-actinSP1SIN3APFKFB4
Genes (5): GAPDH, KDM3A, PFKFB4, SIN3A, SP1
